Paper: PMC8607246
Source: Rummagene, which extracts columns of genes from supplementary tables. Genes are given as human symbols even where the study used another organism, and not in the table's order.

Column: CAM4-10-8138-s002.docx-1-Gene; CAM4-10-8138-s002.docx-2-CGC_Gene
Caption: for whole‐exome sequencing. None of the mutations were found outside the target region (Table **S1**)  Table S1. Various quality control metrics for the KAIMRC1 cell line and PBMC normal sample exomes.Table S2. Genes from Cancer Gene Census present in KAIMRC1 exome with novel mutations.Table S3. List of novel nonsynonymous somatic mutations in KAIMRC1 exome in Cancer Gene Census (CGC) genes.Table S4. Computational assessment of the effect of mutations.Table S5. Clinical information of the breast cancer patients examined for CSF2RB S230I mutation by Sanger sequencingTable S6. Somatic mutations of the CSF2RB gene in breast tumor in COSMIC database  Click here for additional data file
Genes (21): BCL11A, BLM, CD209, FOXO4, GNA11, GPC3, HLA-A, KMT2D, LRP1B, MDM2, MLLT1, MUC1, MUC16, NSD1, PDE4DIP, PICALM, PPM1D, PTPRK, SDHA, TET2, UBR5
